Paper: PMC4501067
Gene lists read by software from the paper's tables and supplementary files (Rummagene). Names were converted to human gene symbols, whatever the organism studied; row order is not kept.

Column: 12864_2015_Article_1742.pdf-2-Gene
Genes (7): GLYAT, OAT, SLC1A2, SLC1A3, SLC32A1, SLC6A3, SLC6A4
